Source: Rummagene, which extracts columns of genes from supplementary tables. Genes are given as human symbols even where the study used another organism, and not in the table's order.

Genes (18): AFG3L2, AP4B1, AP4S1, C9orf72, CSF1R, DNAJC13, DYNC1H1, FA2H, GCDH, KIF1A, MRPL3, PRRT2, SLC16A2, SPG11, SYT14, TGM6, VCP, VPS35
Column: fgene-03-00075.nxml--Gene
Caption: ALS, CMT type 2, PD, PKD, spinocerebellar ataxia, BFIE, ICCA syndrome, and TS–CTD (Table **1**)  Next-generation sequencing in movement disordersC9orf72PRRT2DYNC1H1VPS35TGM6MRPL3DNAJC13OFCC1GeneVCPFA2HCSF1RKIF1ASPG11MCT8GCDHAFG3L2AP4B1AP4S1SYT14

Paper: PMC3351011
